Source: Rummagene, which extracts columns of genes from supplementary tables. Genes are given as human symbols even where the study used another organism, and not in the table's order.

Genes (15): CAPN1, CAV1, ITGA4, PTK2, RHO, RHOA, RHOB, SNAI1, SNAI2, SRC, TWIST1, WASF1, WASL, ZEB1, ZEB2
Column: 41598_2025_Article_4064.nxml-Table_1-Gene

Paper: PMC12217235
